Source: Rummagene, which extracts columns of genes from supplementary tables. Genes are given as human symbols even where the study used another organism, and not in the table's order.

Genes (33): PTBP1, DDX1, FMR1, SRSF3, FUS, ILF3, ZCCHC3, HNRNPA0, YBX3, HNRNPK, HNRNPC, NPM1, ILF2, YBX1, YTHDF2, IGF2BP3, HNRNPA1, RBMX, G3BP1, EIF3D, RTCB, SYNCRIP, IGF2BP1, RBM3, RTRAF, TSLIG3A, HNRNPDL, HNRNPM, HNRNPD, PABPC1, MOV10, PABPC4, HNRNPH1
Column: JMV-92-2891-s002.doc-0-SG_component_CoV_N-interacting_proteins; JMV-92-2891-s001.xls-SG_vs_non-SG_component-SG-component_N-interacting_proteins

Genes (33): RPL8, RPL4, RPS7, RPLP0, DHX30, RPLP2, PRPF19, RPL11, HNRNPU, RPL10A, DHX9, UPF1, RPL13, RPL3, SERBP1, RPL13A, RPL5, SSB, RPS8, RPL35A, LARP1, RPL12, RPS16, RPL27, SFPQ, NUCLEOLIN, DDX21, PA2G4, RPL26, RPL7, RPLP1, XRCC5, RPL30
Column: JMV-92-2891-s002.doc-0-Non-SG_component_CoV_N-interacting_host_proteins

Genes (11): RPS14, RPL15, RPL18A, RPL19, RACK1, TRIM28, RPS18, RPS4X, RPS11, RPS3, RPS5
Column: JMV-92-2891-s002.doc-0-Non-SG_component_CoV_N-interacting_host_proteins_1

Genes (332): NOP2, SERBP1, GSK3A, G3BP1, HNRNPUL1, RPS14, RPL26L1, ADRM1, DHX15, SRP19, RPS19, CIRBP, HNRNPH3, ZNF512, EIF3B, GSR, CCDC124, FTSJ3, RPS29, RPL4, H2AX, RBM28, SFPQ, YBX1, RPS8, SURF6, HNRNPU, SRP72, RPL31, RPL3, TRIM28, POLR2E, POLR2H, RRS1, SRSF5, DDX17, RPL15, GRSF1, EMD, HADHA, RPS13, MYH9, PPP1CC, CALM2, SRSF3, H1-3, RPS6, RPLP1, STAU1, RPS24, CEBPZ, RTRAF, PGRMC1, FXR2, SSB, FBL, SND1, RACK1, APEX1, RBM34, RRP9, YTHDC2, PPAN, ZCCHC3, RAB11FIP1, KRI1, MRPS6, BMS1, DDX3X, HNRNPA1, GSK3B, RPL30, NUSAP1, EEF1E1, MARCKS, G3BP2, CCT8, PURA, LARP1, SRSF7, LRRC59, PRPF8, EEF1G, FMR1, ROGDI, RPS10, CDKN2A, RPS26, MCRIP1, EIF3D, ILF3, NUFIP2, H1-10, EIF4A1, FEN1, BLM, UPF1, RPS27A, NOP53, EBNA1BP2, SRSF4, PABPC1, RPL18, UQCRC2, TSLIG3A, ILF2, RPL17, SRSF1, DDX6, PWP1, TFG, RBM14, FASN, DHX30, TRMT1L, TMA7, CELF1, SNRPD2, RPS2, RPL19, TRIR, HMGB2, KPNB1, IPO5, PTBP1, SF3B6, RPL21, RPL10A, EIF3A, RPL14, SYNCRIP, C8orf33, HNRNPM, MARCKSL1, ELAVL1, MRPL12, IGF2BP1, RPS25, RSL1D1, PARP1, MATR3, TCP1, PDHB, ABT1, RPL35, PPP2R1A, CMSS1, RPS3A, RPS28, TBL2, NSA2, HNRNPR, PA2G4, LLPH, NOP56, RPS20, SSBP1, RPS17, HDLBP, SRSF6, KPNA2, RPS11, LRPPRC, RPL7, DDX18, REXO4, SRSF2, MAP4, FUS, RTCB, RPL23, BCAS2, SNRPA1, YBX3, HNRNPA3, MRPS27, HNRNPL, ZNF326, EWSR1, FKBP3, RBM3, CHLSN, IGF2BP3, EIF3G, RPS4X, GLYR1, CCDC86, EIF2S1, DHX36, NONO, USO1, SRP14, HNRNPF, PDAP1, TIMM13, TCEA1, PURB, CCT6A, DDX54, GRWD1, RPS12, HNRNPH1, MYL6, HNRNPA0, RPL35A, RPL6, RPL13A, KHDRBS1, KHSRP, PABPC4, DDX1, KRR1, CSNK2B, HSPH1, SNRPD3, RPL13, NPM1, RPL9, HSPA4L, PABPN1, DDX24, LSM12, HNRNPD, AMOT, ATP5PB, YTHDF2, RBMX, RRP1B, PRPF19, POLR1C, CCT3, RPL36, DDX21, GNL3, YWHAB, EFTUD2, CCT2, RPS15A, RPS5, ATXN2L, PLRG1, CSNK2A1, CAPRIN1, HMGN2, RPS23, RPS9, EIF3F, HNRNPK, RPSA, DDX50, DDX5, DHX9, RPLP0, RPS18, SRP68, RPL34, RPL8, CNBP, EIF3H, PUM3, RPL27A, RPS15, RPL10, RPL26, TUBA1C, SNIP1, MRTO4, HNRNPDL, MKI67, IGF2BP2, RRP12, BRIX1, RPL23A, RPL12, RPS16, SF1, RPS7, EIF4G2, CSDE1, RPL7A, SUGP2, CSNK2A2, RPL22L1, XRCC6, BAG2, EIF3I, GNL2, RPL11, LTV1, NIFK, DHX57, PDCD11, NUCLEOLIN, ZC3HAV1, NAT10, MOV10, RPS3, HSPA4, ALYREF, EZR, NUMA1, RPLP2, CDC5L, NIP7, CCT7, USP10, RPL24, RRP15, CHTOP, PPIB, FXR1, PTOV1, NOC3L, RPL22, SNRPE, RPL5, HP1BP3, EIF4G1, MYBBP1A, GAR1, HNRNPC, XRCC5, RRP8, EDF1, RPL27, RUVBL1, RPL32, NOP16, CCT5, RPL18A, UBAP2L, UBL5
Column: JMV-92-2891-s001.xls-CoV_N-Host_Interactome-Gene_Symbol

Genes (44): RPL10A, RPL15, RPL27, RPLP0, RPLP1, NUCLEOLIN, RPS8, RPS5, RPS7, RPS14, RPL8, RPS11, PA2G4, SSB, SFPQ, RPL11, RPS16, TRIM28, RPLP2, RPL35A, RPL18A, RPS18, UPF1, RPL5, RPL12, RPL26, RPL7, LARP1, RPL4, RPL13A, RPL19, RPL30, RPL3, XRCC5, RPL13, RPS3, HNRNPU, PRPF19, SERBP1, RACK1, DHX9, RPS4X, DDX21, DHX30
Column: JMV-92-2891-s001.xls-SG_vs_non-SG_component-Non-SG_component_N-interacting_proteins

Paper: PMC7323341
